Paper: PMC10028873
Source: Rummagene, which extracts columns of genes from supplementary tables. Genes are given as human symbols even where the study used another organism, and not in the table's order.

Column: media-1.xlsx-Supplemental_Table_7-Gene
Caption: (94°C 15 sec, 60°C 15 sec, 72°C 10 sec) with the listed primer sets (**Supplemental Table 1**)
Genes (6): HLA-A HLA-B HLA-C HLA-F HLA-G HLA-E
